Paper: PMC6147411
Gene lists read by software from the paper's tables and supplementary files (Rummagene). Names were converted to human gene symbols, whatever the organism studied; row order is not kept.

Column: pone.0201284.s002.xlsx-HPHE_versus_HPLE_DEG-Gene_symbol
Caption: of DEG between the LPHE-LPLE and the HPHE-HPLE contrasts are shown in S1 and **S2**  All differentially expressed genes from comparison of low-protein, high-energy- and high-protein, low-energy fed heifers.Pivot table of all differentially expressed genes found by comparing high-protein,high-energy (HPHE) and high-protein, low-energy (HPLE) fed heifers. Red rows show upregulated and green rows show downregulated genes in the adipose tissue of HPHE versus HPLE heifers.(XLSX)  Click here for additional data file
Genes (18): KAZN, KLF11, SERPINA5, ME1, SOST, XYLT1, FYB2, ARHGEF37, GPNMB, ANGPTL8, NNAT, S100B, PLPBP, CCL21, SYBU, BAIAP2L1, SELE, GSTM1

Column: pone.0201284.s001.xlsx-LPHE_versus_LPLE_DEG-Gene_symbol
Caption: full lists of DEG between the LPHE-LPLE and the HPHE-HPLE contrasts are shown in **S1**  All differentially expressed genes from comparison of low-protein, high-energy- and low-protein, low-energy fed heifers.Pivot table of all differentially expressed genes found by comparing low-protein,high-energy (LPHE) and low-protein, low-energy (LPLE) fed heifers. Red rows show upregulated and green rows show downregulated genes in the adipose tissue of LPHE versus LPLE heifers.(XLSX)  Click here for additional data file
Genes (979): MPV17L, POLE, GPR153, AHDC1, C1QTNF6, OPTC, CNTNAP1, PTPRS, SSBP4, VAV3, BMX, LEP, ADTRP, FAAP100, POLR3H, SDHC, MT-CO2, MDH2, CS, SLC16A7, FGFR2, IL17D, MICAL3, DENND5B, ADGRD1, PODN, NDUFB1, PDHX, UBE2V2, LAMTOR2, DLG4, UBD, MMP16, PEBP1, ACE2, ATP5F1B, SBDS, LSP1, FYB2, GNG12, CTHRC1, RAB3IL1, PFDN6, AFAP1L2, ACADSB, PDP2, FKBP3, ACSL4, MID1IP1, CKM, RADIL, PEG3, PTPN11, ACAA2, SLC25A1, TGM3, FAM186B, WWC1, NT5DC2, ATP5MC3, GAS6, COQ5, PLIN5, TMOD1, MT-CO1, SLC6A17, TSFM, ALPK3, SMDT1, MTX1, BSG, CDO1, MYH7, WFIKKN2, MTURN, RASA3, BCAS3, TNNT2, SCIN, BRPF3, RAB11FIP3, OBSL1, HAGH, SPEG, FH, SLC35D2, CRLF1, NDUFS4, AADAT, POLR2E, DCXR, COX6B1, LAMB3, COQ2, DYNC2I1, RNASE1, PRNP, LOXL1, SCUBE1, MYH2, DTX4, CNN1, DPCD, PAM16, KIAA1614, ADAMTS5, COX8A, UNC79, ETFA, HSD17B10, LTBP3, ITGAL, FKBP11, ANGPT4, KLF11, NDUFAB1, CYSTM1, VSTM4, MFAP2, NCKAP5L, MAP1LC3A, CABLES1, HSD3B7, PCSK6, NFIX, FASN, DES, TIMM23, ERMP1, OLFM2, RYR1, ITPR2, RHOQ, ATPAF1, GART, GSTT1, THEM4, TINAGL1, PSMB6, RNF125, MAF, DAGLB, ARHGEF37, IMMP2L, KIF5B, PLA2R1, PPP2R2B, CNTFR, BZW1, MSRA, TNNI2, DDT, ZC3H4, PCSK5, ADAM33, S100A1, COPS5, COPS9, PTHLH, S100A10, RCN3, SMG6, PPP1R3C, ABHD11, SLC4A4, SRD5A1, NTN1, PMPCB, PAK1, CNOT12, MRPL51, RNF10, CPAMD8, MRPS28, PACRG, DSC1, DYNLRB1, STX8, SERINC1, DCPH1, CNKSR3, SLC25A21, MLLT11, ZNF469, SCN1B, CIDEC, THUMPD3, PPIF, PDK4, KYNU, YPEL5, TDRP, IRX3, LRP4, ABCD1, APOO, ALAS1, TGOLN2, UQCC1, ATP5IF1, STK40, WNK4, PRUNE2, TPI1, DENND2A, UCHL3, SARM1, COX15, MVD, TGFB2, TPCN1, MYO1A, ITM2C, AGFG1, TMEM126B, OLFML3, ATP9A, DYRK3, EHHADH, ACAP3, OLFM1, ATP5F1A, CCL5, MTERF2, NYAP1, CELSR1, UQCRB, GPI, CKAP4, IDI1, KDSR, CMKLR2, LDHB, NUCB2, USP5, ACTG2, SDHD, DNM1L, CSPG4, MYH11, HSD17B12, NDUFS3, NDUFB8, MEIS1, COX4I1, SLC22A17, ACOD1, AGFG2, CPT2, GCLC, CARD10, LARP6, UQCRC2, CCDC3, TENT5B, PDHA1, SORD, LYPLA1, PANK1, DHFR, ATP6V1D, NR5A2, CAPRIN2, ORAI3, DPYD, PRDX3, HIBADH, PRADC1, P4HA2, SV2B, CD274, DNM1, FADS2, TAF13, CHPF, ADGRA2, CCL21, PTPRQ, CDH19, TDRD7, OPA1, CHD3, HSD11B1, YWHAG, LBP, BTBD19, KAZN, LRPPRC, MASP1, ZDHHC2, MECR, PPIA, CHMP4C, MAN1C1, CNTN3, ATP2B1, ASGR1, CKB, AK3, BUD23, LY6E, CHCHD2, ACYP2, PIM3, ID2, NDUFA9, CDH15, MMD, PC, CHPT1, DOCK11, NOP16, TMEM126A, S100B, TIMM13, CYC1, CAPN5, AKIRIN2, ATP6V1H, SEC22B, CBR4, DVL2, NAV1, COX7A2L, ABAT, THRSP, NDUFV1, HABP4, FBLN1, ADGRL1, UBE2O, RET, CALHM2, PCOLCE, CREG1, CAPN6, CREB3L1, TMEM243, FAM162A, GPC3, SUCLG1, LYRM9, CERCAM, COMMD6, PGRMC2, NDUFB5, MLXIPL, CLEC3B, DLG3, HOXA10, MPZ, OGDH, CRTAC1, ROBO3, RAP1GDS1, AGPAT2, PARM1, DBI, MTHFR, DDAH1, CRYAB, TMEM255A, GDE1, PLOD2, PRDM8, PTGES2, BMP2, ZNF653, TPST1, UQCRC1, CLYBL, SMC1A, KCNH2, CCDC136, PIEZO1, KLHL25, MRAS, PSMB7, LMTK1, RASL12, CYCS, LHX6, SLC25A33, NDUFS2, OSBPL10, CCDC6, ROR2, LPCAT4, APOOL, PRKAR2A, SDHAF4, IP6K3, FAM124B, TIMM17A, VLDLR, SH3BGRL, AACS, ETNPPL, CATSPERD, SUSD4, PSMA2, TALDO1, GSTM1, KCNMB3, ERBB3, POLR2D, PCCB, CILP, RBM38, LAMTOR5, ME1, PKD2L1, RBKS, PRDM6, TTC38, SLC25A3, TMEM216, NDUFAF5, LACTB2, S1PR2, ALDOA, HMBS, GALNT17, GOT2, SNRNP25, CPZ, FIBIN, HIKESHI, ATP5MF, RIPOR3, APCDD1, FCGRT, SNAPC5, TRAP1, FGF1, BLOC1S2, RTCA, USP14, CDH6, ADAMTS2, G6PD, HSPE1, ACER3, RHPN2, CYP17A1, LDB3, IDH1, MPC2, MELTF, RTN4, MYL1, COL22A1, ATP1A2, TXN2, DNAH2, MRC2, IGDCC4, TOMM5, SLC25A17, SLC7A8, FLNC, NDUFA1, SCP2, SAMM50, NTNG2, H2BC21, GTF2H5, FAHD1, ASIP, FUCA1, DBP, CA5B, GADD45A, ATP5PB, NOS3, OLFML2B, MMAB, ENPP4, GRB10, BCL6, PAPLN, SLC38A3, PLEKHH3, TIMM8A, LAP3, GLIPR2, CCDC85C, ACO2, PHLDB3, CLIP4, CRYZ, TMEM39A, LSS, NIPSNAP1, LGALS3BP, DARS2, COX6A1, FBLN2, SRXN1, CXCL10, CCDC190, CHAF1A, UQCR11, ENPP1, LIAS, CP, QTMAN, PRKAA2, SLC20A2, UCHL5, NUAK2, COX19, PEF1, DLAT, FLT4, GLOD4, TIGAR, PAPSS2, PSMB5, ANK3, PEX19, NDUFAF6, DIPK1A, MPC1, PGAM4, CPT1A, PTGES, ISOC1, ATG7, PPIP5K1, FOXC2, STK16, HPD, LTBP2, SYNPO, LDAH, ISCU, TKT, RPS19BP1, GPER1, CISD1, FKBP10, PCDH7, HINT3, SERPINA5, FSTL1, ACAT1, CMC2, ATOX1, EIF5, LANCL2, SOBP, PALM, CGREF1, MSI2, CHST1, LYVE1, NADK, STX1A, MGST1, PLCD3, GAS1, CDK2AP2, SLITRK4, NAPA, PPM1L, HSPA12A, NDUFA10, NECAB3, CCSER2, TMEM100, SCN7A, BCAP31, STAB1, PIPOX, SQSTM1, HIBCH, GATM, PARD6G, HSPA9, PAK6, PDHB, DHCR24, PPIC, COL1A2, CNNM3, ANGPTL8, HTRA3, TNK2, SELENOW, OSR1, CAT, SLC39A13, SELENOT, UQCR10, ELN, DAPK1, LLGL1, PRDX1, DTX1, PSMB2, RHOB, MRPL35, ZBTB16, MDH1, GPRC5C, ETFRF1, ANXA6, NDUFAF1, RAB34, H2BC15, PCYT2, SMARCD2, KGD4, IGFALS, SLC25A34, COXFA4, NQO1, COL3A1, INHBA, ATP5MK, COA3, PANK3, MINDY1, MAMSTR, ISOC2, KCNK12, ACACA, ADAMTSL4, PSMA3, RHOU, PTGS1, FAS, DECR1, LMO4, RSRC1, NDUFB6, PGAM1, H1-0, SDHA, MTCH2, PLP1, ACSS2, PSMA4, SLC7A10, NT5DC1, DGAT2, LONP1, PSAT1, KHDRBS3, GPR63, PIR, HK2, PDXP, HDHD2, SLC30A9, C1QTNF2, MX2, ACAN, UQCRFS1, BABAM2, AK6, UBE2K, FOXP3, COX7A2, AMACR, DENND2D, BCAT2, POLR2L, AGTR1, ACYP1, CYB5B, ACE, PCK2, ELOVL6, GSPT1, TSKU, PECR, KIF23, NOP10, ETFDH, CFL2, RAMP3, IRS1, SLC37A1, ATP10A, RIDA, OSGIN2, PLAC8, EFS, NDUFS7, CLDN10, RAD51B, DDAH2, CARHSP1, SLC25A36, IDH3B, ZNF500, KYAT3, GRM4, PVALB, QPRT, ADAMTS1, VCAM1, SCARB1, APOL3, SLC4A3, ACTA1, MYL11, ST8SIA5, NXPE3, GFM1, DCTN5, HINT1, GYPC, RGS4, ANXA5, SCUBE2, SLC25A4, NMNAT1, NDUFB3, RAB3B, A4GALT, TMCO6, AIFM3, RETSAT, COX7C, PTGIS, KRT19, TSPAN13, XBP1, ATP6V1E1, HSPA6, CSRP2, PARD3, ACADS, YPEL1, DNAJC12, UQCRQ, COX5B, SMTN, NDUFA6, ATP8B2, GHITM, BCKDHB, PI16, MEIS3, ADI1, GOSR1, ITGB4, PDRG1, SELENOM, ADGRA3, MRPS10, SLC27A6, NFASC, CPEB2, VAMP8, PGD, PSMD14, CYP4V2, SLC10A1, DEGS1, EVC2, VDAC1, GFRA3, NCKAP5, MEMO1, C1QBP, CITED1, ATP5F1C, DCHS1, PKNOX2, PCBD1, SGCE, MRPL13, HYCC2, CA4, HSPB6, CHCHD3, NSDHL, BOLA3, ERBB2, EPHX2, PRR13, ECHS1, CLIC4, CYB5A, DMAC2L, PKD1, MRS2, TRIAP1, CD180, CAB39L, BCKDHA, UCK2, KLHL31, TCEA3, ABCB8, VIPR2, CYRIB, PMM2, TECPR2, SLC26A11, STAT6, ZNF106, KCNB1, KCNN2, ZBP1, RPRM, MRPL54, EEPD1, RFC3, PSMA5, GJA5, MCRIP2, NFIL3, EPAS1, EPHB3, NELFA, PRKCZ, BDH1, NDUFB9, GLO1, COL14A1, REXO2, POFUT2, NDUFA12, MAP2K1, PHKB, SELENBP1, SERPING1, HMCN1, EEF1A2, CLIP2, MUSTN1, NDUFV3, GFPT2, MMUT, COL5A1, NDUFA5, GLYAT, ATP5MC1, ATG4A, SCML1, TXNL1, GLRX2, ITGA6, KIAA1217, TAGLN2, ADAMTS18, NPY1R, BCS1L, COX5A, ALDH6A1, SCD, DCN, IDO1, LRRC75A, WDR83OS, TNFSF10, SPRY2, GNB3, ATP6V1A, NOL3, GPX7, ASNS, ANAPC13, GMFB, ADAMTSL2, BHLHE41, LHPP, COL6A3, GPRC5A, L1CAM, RTRAF, LAMTOR1, SERINC2, GABRE, SOST, SERPINF1, PGK1, PMEPA1, TSKS, SOX10, FUNDC2, DUSP15, NME1, SLC25A39, UBE2A, HMGCL, TP53I11, AKT1S1, IGF2, DLD, JDP2, SLC25A13, PNPO, ITIH4, MKLN1, SAMSN1, NDUFS1, PRR5L, NNAT, PRDX6, ODAD4, ACLY, GATB, NYNRIN, SOD1, POLR3K, MGST3, MT-ND5, PRR15L, MRPL14, PLAGL1, COQ9, BAIAP2L1, HLCS, TWIST2, PLPP3, GSS, TTC1, IMMT, MICOS13, PPA1, PLXNA3, SSBP1, MCEE, NDUFA8, AMPH, SLC39A10, CDKN2B, LIX1, THEM6, MMP23B, LAMB1, PTPRU, SC5D, CA2, GOT1, MTFR1, OXCT1, PSMA1, IGFBP6, IVD, GPR162, PHB1, SF3B5, FGGY, COL1A1, BOLA1, CD276, SLC27A3, DERA, COX6C, ISLR, PLPBP, NDUFC1, KLF4, RNF19A, NDUFS5, CCT6A, MDC1, DGKA, HMOX2, CISH, ALDH7A1, SOD2, SPON2, PRLR, VDAC2, FNTB, RND3, IL11RA, SHROOM1, NDUFAF7, ENPP5, PPP1R1A
